Paper: PMC2822853
Gene lists read by software from the paper's tables and supplementary files (Rummagene). Names were converted to human gene symbols, whatever the organism studied; row order is not kept.

Column: pone.0009248.s009.xls-Summary_of_all_proteins-Name
Caption: Altogether, we identified 318 individual proteins from 150 bands/spots (**Table S1**)  Summary of identified proteins. ATP- and NaCl-elution fractions and combined list with 318 identifications. Different color code was used for such categories as: MAPs, Motors, Vesicular traffic, Signaling, Protein synthesis and folding, Protein degradation, Metabolism, Cytoskeletal proteins, Actin and intermediate filaments binding proteins, Centrosomal proteins, Cell cycle, RNA transcription/processing/structure, DNA replication/reparation/structure and Others. Column “A” indicates in which fraction was identified a given protein. Column “F” and “G” contain the names of Xenopus and human proteins respectively. Sheets 2, 3 and 4 contain the lists of proteins identified in the ATP, NaCl fractions and 2D gels, respectively.(0.41 MB XLS)  Click here for additional data file
Genes (154): CNOT10, NELFCD, UBC, EEF1B2, MTA2, MED23, CENPE, CDC7, MINK1, DECR1, EXOC7, EXOC5, CLASP1, RAD17, CNOT2, MUS81, HSPA9, CLP1, HDAC2, MAP7D1, PDIA3, RACK1, RNF40, GIT2, TARS1, MPRIP, SORD, EXOC1, EIF4G3, NPEPL1, SMC3, MARK3, RFC2, PARD3B, RECQL, PKM, KIF13B, CDC6, ORC3, GCDH, ERC1, ECT2, SMC5, RANGAP1, HSP90B1, MTMR9, ALB, PARP1, ORC2, USP8, NELFA, MCM3, RNMT, PIWIL2, G3BP2, ACAD9, PLEC, ATM, PRIM1, PPP1R12A, KLC1, TAOK2, MARS2, HADHB, RTRAF, CDK9, RNF20, SMC1A, RFC4, TBL1XR1, MAP4K4, ALDOA, DDX1, NEDD1, CLIP1, SMG1, HOOK2, NELFB, PSMC5, INTS11, S100A8, CAPRIN1, DLGAP5, EEF1D, SHOC2, AIMP1, DOCK6, MDH2, GCN1, TXNRD2, ATR, RPRD1B, TNIK, HDAC1, ELL2, RFC3, TAOK3, PPP1CB, TRIM33, EIF2S2, KIF5B, DYNC1H1, PIWIL1, TTF2, EXOC3, KIF6, NIPSNAP3A, TRIM2, ABCF1, TPX2, POLR2C, RBBP4, RFC1, EEFSEC, BRD4, DSCC1, SMC6, VAT1, RAD50, GTSE1, NUF2, MVP, MCM5, RTCB, TCERG1, DOCK7, DIDO1, EEF1G, ORC1, S100A9, EML1, SMU1, PPP2R1A, INTS3, ECH1, FTCD, MTHFD1, MACF1, HMMR, CSNK1A1, RPS12, DOCK1, FUT4, CDK8, SKIC3, WASL, SCAF4, FEN1, PAFAH1B1, RPGRIP1, CIAO2A, GIT1, RFC5, POLR2B

Column: pone.0009248.s009.xls-Summary_of_all_proteins-Human_ortholog_gene_symbol
Genes (203): TUBB2B, PRDX4, RNF2, RPL23A, DIDO1, CDC7, NELFCD, DDX1, KIF2C, FUS, RTRAF, MRPL10, WDHD1, TAOK2, TUBB4B, RFC2, SHOC2, RPRD1B, MED23, SMC4, KIF4A, PAK4, HOOK2, EIF2S2, KIF20A, VAC14, DSCC1, DNA2, THOC7, TRIM2, KLC1, ESPL1, DLGAP5, AP3B1, RNMT, POLD1, ACAD9, ATR, CKAP5, POLD3, EIF4G2, PARD3B, HDAC2, GIT1, MTUS1, ATM, CLASP1, CAMK2D, TSLIG3A, HMMR, ORC3, RPGRIP1, THUMPD2, MINK1, PKM, ORC2, ELL2, EARS2, AURKA, HABP4, TUBD1, TOP2A, PDIA3, HADHB, ECT2, SEPTIN9, KPNB1, DNAJA2, SCAF4, VARS1, TRIM69, YWHAB, PRRC2C, NSMCE1, NDC80, CIAO2A, EIF4G1, PRIM1, EIF2S3, TUBGCP2, POLR2C, LSM14A, RANGAP1, EEFSEC, PA2G4, HSPA5, INTS11, SEPTIN7, HSPA8, NEDD1, RAD50, AP3M2, CDK8, SMC2, CSNK1A1, BRD4, DECR2, TNIK, SPC24, RBM19, SMC1A, TTF2, PRIM2, MTA2, MARK3, ACTB, ELMO1, ORC4, NAP1L1, CDKN2AIP, DYNC1I2, CEP41, SMC6, DSP, SORD, HELLS, RNF40, CDC6, PLEC, CLP1, RFC4, POLR2B, LRRFIP2, TIPIN, HSDL2, MVP, TPX2, POLD2, TAOK3, KIFC1, KPNA2, PRKCI, MDH2, CAMK2G, PIK3C3, DDX6, CRAT, EEF2, DNM1L, UBC, KIF22, AIMP1, DOCK1, CDT1, CENPE, GCDH, EXOC5, ABCF1, WRN, WASL, POLA1, RPS12, GPKOW, PRKDC, SKIC3, SMC5, MLST8, MAP7D1, TARS1, PPIB, MCM5, ARHGEF7, TUBE1, ORC1, UPF2, SMC3, PDIA5, FTCD, DYNC1LI1, SKP1, NUF2, TXNRD2, HDLBP, DNAJA1, CNOT1, ANAPC7, NIPSNAP3A, RFC5, INTS3, TUBA4A, PARD3, CLIP1, G3BP2, CNOT10, NELFA, DARS1, UPF1, DCTN1, PARP9, DECR1, SMARCA5, CIT, ECH1, TOPBP1, URGCP, IARS1, POLDIP3, SMU1, KIF3B, AIMP2, MAP4, SH3D19, USP8

Column: pone.0009248.s010.xls-MSP_vs_MeMP-Motors_Sauer_et_al_2005
Caption: known MAPs, microtubule motors and related proteins, previously reported in association with microtubule cytoskeleton (**Table S2**)  Sheet 1. List of “MAPs” and motors found in MSP (Sauer et al. 2005) and MeMP (this study). Yellow, green and blue areas show proteins common to both proteomes, MSP and MeMP, respectively. Note that certain known spindle components are listed in the current Table as “MAPs” following the classification of (Sauer et al. 2005), while we placed them into other categories in Supplementary Table 1 and Supplementary Figure 3. Sheet 2. List of eleven known MAPs absent from the MSP (Sauer et al. 2005) with their localizations.(0.04 MB XLS)  Click here for additional data file
Genes (14): KIF23, CENPE, KIF11, KIF5B, KIFC1, KIF22, KIF5A, KIF2C, KIFC3, KIF14, KIF4A, KIF1B, KIF21B, KIF20A
